Paper: PMC10947964
Gene lists read by software from the paper's tables and supplementary files (Rummagene). Names were converted to human gene symbols, whatever the organism studied; row order is not kept.

Column: v319.xml-Table_1-Gene
Genes (6): ANKRD26 CEBPA DDX41 ETV6 GATA2 RUNX1
